Paper: PMC4526194
Gene lists read by software from the paper's tables and supplementary files (Rummagene). Names were converted to human gene symbols, whatever the organism studied; row order is not kept.

Column: 12891_2015_652_MOESM6_ESM.xls-miR-210-3p-Target_Gene
Genes (53): ABCB9 ACTR1A ACVR1B AIFM3 APC ATP11C BDNF CASP8AP2 CBX1 CDK10 CHD9 CLASP2 CPEB2 DDAH1 DENND6A E2F3 EFNA3 ELK3 ESPL1 FGFRL1 GPD1L HECTD1 HOXA1 HOXA3 HOXA9 ISCU MDGA1 MIB1 MID1IP1 MNT MRE11 MYORG NCAM1 NIPBL NPTX1 P4HB PFDN2 PIM1 PTAR1 PTPN1 RAD52 RCC2 SCN1B SEH1L SERTAD2 SMCHD1 TNPO1 TP53I11 U2AF2 UBA1 UBQLN1 VMP1 XPA

Column: 12891_2015_652_MOESM6_ESM.xls-miR-335-5p-Target_Gene
Genes (2445): ABAT ABCA12 ABCA3 ABCA4 ABCA5 ABCA7 ABCA8 ABCB9 ABCC11 ABCC3 ABCC8 ABCG8 ABHD12B ABHD2 ABHD4 ABLIM1 ABTB1 ABTB2 ACACA ACBD3 ACE ACKR3 ACOT4 ACOT6 ACOT8 ACR ACSF2 ACSL1 ACSL3 ACSL5 ACSM1 ACSS2 ACSS3 ACTL7A ACTRT2 ACVR1 ACVR2B ADAM2 ADAM21 ADAM32 ADAM8 ADAMTS12 ADAMTS16 ADCK1 ADCY6 ADCY7 ADGB ADGRB3 ADGRE1 ADGRE3 ADGRF5 ADGRG4 ADH6 ADH7 ADIG ADSS1 AFDN AFF4 AGBL2 AGFG2 AGO4 AGPAT3 AGPAT4 AGR2 AGR3 AGRP AGXT2 AHNAK AK7 AKAP13 AKR1E2 ALDH2 ALDH8A1 ALDOC ALG12 AMDHD1 AMELY AMHR2 AMPD3 AMT AMY1B AMY1C ANG ANGPT4 ANK2 ANKH ANKIB1 ANKRD11 ANKRD22 ANKRD29 ANKRD30A ANKRD44 ANKRD53 ANKS4B ANKZF1 ANO1 ANO3 ANTXR2 ANXA1 ANXA11 AP3D1 APAF1 APBB1 APBB2 APCDD1L APLP1 APOBEC4 APOC1 APOH APOL2 AQP10 AQP5 AREG ARHGAP12 ARHGAP21 ARHGAP36 ARHGAP45 ARHGAP5 ARHGEF1 ARHGEF2 ARHGEF28 ARHGEF3 ARHGEF37 ARHGEF4 ARID3B ARID4A ARL5B ARMC12 ARMC2 ARMH4 ARPC5L ARRB1 ARRDC3 ARSA ARSF ARSI ART3 ARX ASAH1 ASAP3 ASB1 ASB11 ASB2 ASB3 ASB4 ASCL2 ASGR1 ASIC4 ASIP ASPG ASPN ASTN1 ATE1 ATF2 ATF6 ATG16L2 ATL1 ATOH1 ATOSA ATOSB ATP10A ATP10B ATP10D ATP1B2 ATP2B4 ATP6V0A1 ATP6V0D2 ATP7A ATP8A1 ATP8B2 ATP9A ATXN1 AVP AVPR1B AXIN1 B3GNT3 B3GNT4 B3GNT5 B3GNT8 B4GALT5 B4GALT6 BAAT BACH2 BARX2 BATF2 BAZ2B BBS9 BBX BCHE BCL2A1 BCL6 BCL7A BEX2 BEX5 BFSP2 BHLHE22 BHLHE40 BHLHE41 BICRAL BIK BIN1 BIRC5 BKGD BLTP1 BMAL1 BMP1 BMP2 BNC1 BORCS5 BPIFA1 BPTF BPY2 BPY2B BPY2C BRAT1 BRCA1 BSN BTBD17 BTBD2 BTBD9 BTLA BTN2A1 BTN3A1 BTN3A3 C10orf71 C11orf52 C11orf65 C12orf56 C12orf60 C16orf46 C16orf54 C17orf100 C17orf78 C19orf18 C19orf73 C1QA C1QTNF1 C1S C2 C20orf141 C20orf173 C20orf96 C2CD3 C2orf81 C3orf49 C4orf17 C5AR1 C6orf132 C6orf141 C6orf58 C7orf33 C8A C8G CA12 CA14 CA3 CA5A CA5B CABP1 CABP5 CACNA1B CACNA2D4 CACNB3 CACNG1 CACNG4 CACNG8 CADPS2 CALB2 CALHM3 CALHM5 CALML5 CALML6 CAPN11 CAPN13 CAPS2 CARNS1 CASKIN2 CASP14 CASQ1 CATSPERB CBLN4 CBX4 CC2D2B CCDC110 CCDC112 CCDC120 CCDC141 CCDC146 CCDC180 CCDC186 CCDC191 CCDC196 CCDC30 CCDC38 CCDC42 CCDC69 CCDC88C CCER1 CCL14 CCL15 CCL19 CCL20 CCL24 CCL25 CCL26 CCN4 CCN6 CCNA1 CCND2 CCNG2 CCNP CCPG1 CCR2 CCR4 CCR7 CCR9 CCSAP CCSER2 CD101 CD14 CD160 CD177 CD1D CD22 CD226 CD27 CD276 CD300C CD33 CD36 CD37 CD38 CD46 CD5L CD69 CD79A CD8A CD9 CD96 CD99L2 CDA CDC42BPA CDC42EP4 CDC50B CDCP1 CDH11 CDH19 CDH20 CDH3 CDH5 CDHR2 CDHR5 CDK17 CDK18 CDK19 CDK20 CDKN1A CDKN1C CDON CDRT15L2 CDRT4 CDS1 CDX2 CDX4 CEACAM21 CEACAM3 CEACAM5 CEACAM8 CEL CELA3B CELF4 CELSR3 CEND1 CEP85L CERCAM CFAP47 CFAP58 CFAP65 CFAP70 CFB CFHR2 CFI CFP CFTR CGA CGNL1 CHAC1 CHAT CHCT1 CHD6 CHI3L2 CHL1 CHRDL2 CHRFAM7A CHRM2 CHRM3 CHRNA7 CHRNB4 CHST6 CHST8 CHST9 CIITA CIMAP1B CIMAP1C CIMAP3 CIMIP1 CIMIP4 CITED2 CLBA1 CLCA4 CLCN2 CLCN3 CLCN6 CLDN1 CLDN14 CLDN4 CLDN7 CLEC11A CLEC14A CLEC3B CLIC2 CLIC3 CLIC4 CLIP2 CLIP3 CLMN CMTM1 CMTM3 CMTR1 CNDP1 CNFN CNGB1 CNIH2 CNIH3 CNMD CNTNAP3 CNTNAP3B COG3 COL10A1 COL11A1 COL15A1 COL21A1 COL3A1 COL4A5 COL6A1 COL6A5 COL6A6 COL8A2 COL9A2 COL9A3 COLEC10 COLGALT2 COLQ COPA COPG1 CORO2B CORO7 COXFA4L2 CPAMD8 CPE CPEB2 CPEB4 CPNE4 CPNE5 CPNE6 CPO CPT1B CRABP1 CRB2 CRB3 CREBRF CRHR2 CRIP2 CRISPLD2 CRNN CRTAM CRYBA1 CRYBA2 CRYBG2 CRYGC CRYGN CRYGS CSF1 CSGALNACT1 CSN3 CST1 CST2 CST3 CST4 CST6 CST9L CT55 CTDP1 CTDSP2 CTH CTHRC1 CTNNBIP1 CTNND1 CTRB1 CTRB2 CTSD CTSF CTSW CTXN1 CUEDC1 CUL7 CUL9 CXCL16 CXCL2 CXCL3 CXCL8 CXCL9 CXCR1 CXCR2 CXorf58 CYB561 CYGB CYP19A1 CYP21A2 CYP26A1 CYP27C1 CYP2E1 CYP2F1 CYP39A1 CYP3A5 CYP4F22 CYP51A1 CYP7A1 CYP7B1 CYRIA CYSLTR1 CYTH1 CYTH3 CYTIP CYTL1 CYYR1 DAAM1 DAB2 DACH1 DACT1 DAGLA DAP DAPK2 DAZL DBH DCAF4L2 DCAF5 DCAKD DCHS2 DCP2 DCST2 DCSTAMP DDIT3 DDN DDR1 DEFA4 DEFB104A DEFB104B DEFB106A DEFB106B DEFB118 DEFB123 DEFB126 DEFB132 DEFB4A DEFB4B DENND3 DENND6B DEPDC5 DEPP1 DHCR24 DHCR7 DHH DHRS3 DHX32 DIO1 DIP2A DIP2C DIRAS1 DISP1 DKK2 DKK4 DLG2 DLG3 DLL1 DLX5 DMBX1 DMGDH DMPK DMRT3 DMXL1 DNAAF19 DNAAF2 DNAAF3 DNAAF8 DNAAF9 DNAH3 DNAJB14 DNAJB9 DNAJC13 DNAJC3 DNAJC5G DNAL4 DNALI1 DNASE1L3 DNASE2B DNMBP DNMT3B DOCK11 DOCK6 DOCK9 DOK6 DOP1B DORIP1 DPY19L2 DPYSL5 DRD5 DRICH1 DSC2 DST DTX1 DUOXA1 DUSP16 DUSP22 DUSP5 DUSP6 DYDC1 DYNC1I1 DYNC2I1 DYNLRB2 DYRK1A DYRK1B E2F5 EBF1 ECE1 EDDM3B EDEM1 EDEM2 EDEM3 EEA1 EEIG1 EFCAB13 EFCAB5 EFNA1 EFNA2 EFNA5 EGFLAM EGFR EGLN1 EGR3 EHBP1L1 EHF EIF2AK3 EIF4ENIF1 ELAPOR2 ELOVL6 EMCN EMILIN3 EMP1 EMX2 ENDOU ENHO ENTHD1 ENTPD3 ENTPD4 ENTREP2 EPB41L4A EPCIP EPHA1 EPHA4 EPHB4 EPN2 EPOR ERAP1 ERC1 ERCC6L2 EREG ERMP1 ERO1B ESAM ESR2 ESRP1 ESRRB ESX1 ETV1 ETV5 EVC EXD2 EXD3 EXTL3 F10 F11R F13B FAAH2 FABP1 FABP4 FABP6 FADS1 FADS2 FAM110C FAM114A1 FAM120B FAM124B FAM131C FAM135A FAM149A FAM151A FAM187A FAM216B FAM219B FAM227B FAM236A FAM3B FAM47C FBLIM1 FBLN2 FBLN5 FBN2 FBP2 FBXL8 FCGRT FCHSD1 FCRL4 FCRLA FDFT1 FFAR1 FGD2 FGD3 FGD6 FGF10 FGF11 FGF16 FGF17 FGF23 FGF4 FGF8 FGFBP3 FGFRL1 FGL2 FHIP1B FHL1 FIBCD1 FICD FIG4 FILIP1L FIZ1 FKBP14 FKBP7 FKBP8 FLG2 FLT3 FLYWCH1 FN3K FNDC1 FNDC3B FNDC7 FNDC9 FOLR2 FOS FOXA2 FOXA3 FOXD2 FOXD3 FOXI1 FOXO1 FOXO3 FOXO4 FOXP1 FOXQ1 FPGT FPGT-TNNI3K FPR1 FREM1 FRK FRMD1 FRMD4B FSCB FSCN2 FTCD FUT9 FXYD4 FYB2 FZD1 FZD10 FZD8 G2E3 G6PD GAB2 GAB3 GABARAPL1 GABBR1 GABRA1 GABRP GABRQ GAGE1 GAGE12B GAGE12D GAGE12E GAGE12H GAGE2C GAGE2D GAGE2E GAL3ST4 GALNT12 GALNT16 GALNT5 GALNTL5 GAPDHS GARIN1A GAS2L2 GASK1B GATA1 GATA5 GBP2 GBX2 GC GCH1 GCK GCNT2 GCNT3 GCNT4 GDF10 GDF15 GDF5 GDF9 GDPD1 GEM GFAP GFPT1 GGT5 GIMAP2 GIP GIPC2 GJA8 GJB1 GJB2 GJB4 GJB5 GJB6 GLCCI1 GLG1 GLI1 GLRA2 GLS GLS2 GLTPD2 GNA14 GNG8 GNGT1 GNGT2 GNMT GNS GOLGA6A GOLGA6C GOLGA6L9 GOLGA8A GOLGA8B GOLGB1 GOT1L1 GP9 GPBAR1 GPD2 GPER1 GPIHBP1 GPR108 GPR153 GPR15LG GPR162 GPR17 GPR22 GPR34 GPR37 GPR37L1 GPR50 GPR82 GPR87 GPRC5C GPRIN2 GPX2 GRB10 GRB7 GREB1 GRHL3 GRIA1 GRIK4 GRIN2D GRIP2 GRM3 GRM5 GSDMB GSE1 GSG1L GSN GTSF1L GUCA2B GUCY1A2 GULP1 GXYLT1 GZMK H2AP H3C3 H4C13 H4C9 H6PD HACD4 HAPLN1 HAPLN2 HAVCR1 HBE1 HBP1 HCAR1 HCRTR1 HCST HDAC6 HEATR5B HEATR9 HECTD1 HECTD2 HECTD4 HERPUD1 HES2 HEY1 HFM1 HGD HGFAC HHATL HIC1 HID1 HIP1R HIPK3 HLA-DMA HLA-DRB5 HMBOX1 HMCN1 HMGA1 HMGB3 HMGCLL1 HMGCR HMGCS1 HMOX1 HOOK1 HORMAD2 HOXA11 HOXA2 HOXB1 HOXC6 HPDL HRC HRCT1 HRH2 HRH4 HS6ST3 HSD11B1 HSD17B3 HSD17B7 HSD3B2 HSD3B7 HSH2D HSP90B1 HSPA1A HSPA1B HSPA1L HSPA5 HSPB3 HSPG2 HTN3 HTR1A HTR1D HTR7 HTRA3 HTRA4 HYOU1 IAPP IBTK ICAM1 ID4 IDH1 IDUA IFI16 IFITM1 IFNA21 IFT122 IFT81 IGDCC4 IGF1R IGF2BP2 IGFBP2 IGFBP4 IGIP IGLON5 IGSF10 IGSF21 IKBKB IL17A IL17RD IL18BP IL1A IL21R IL22 IL25 IL27 IL31RA IL33 IL36RN IL37 IL4 IL5 IL6 IL6ST IL7 ILDR1 INAVA ING4 INHBB INHBE INO80B INPP5F INPPL1 INSC INSIG1 INSIG2 INSL5 INSM2 INSYN2A IPMK IRAK2 IRF2 IRF6 IRX2 ISG20 ITGA1 ITGA10 ITGA2 ITGB2 ITGB4 ITGB5 ITGB6 ITGB8 ITIH1 ITPR1 ITPR2 ITPRIP IVL IYD JAG2 JAK2 JAK3 JAKMIP1 JAKMIP2 JAKMIP3 JMY JUND JUP KALRN KANK1 KAT6B KCNA4 KCNC1 KCNE5 KCNH1 KCNH2 KCNH3 KCNH4 KCNH8 KCNJ9 KCNK4 KCNK5 KCNK7 KCNK9 KCNT2 KCTD12 KCTD17 KDF1 KDM4B KDM4C KDM5A KDM5B KDM5D KDM6B KDM7A KDR KERA KHDC3L KHDRBS2 KIAA0319L KIAA0825 KIAA1217 KIAA1328 KIF13B KIF17 KIF27 KIFC2 KIRREL1 KIT KL KLC4 KLF13 KLF3 KLF4 KLF7 KLF8 KLF9 KLHDC1 KLHDC7B KLHL1 KLHL11 KLHL17 KLHL24 KLHL28 KLHL32 KLHL34 KLHL35 KLHL4 KLHL5 KLK11 KLK3 KLK7 KLRB1 KLRC1 KLRC2 KLRC3 KLRC4 KLRF1 KLRK1 KMT2A KMT2C KMT2E KRCC1 KRT19 KRT32 KRT38 KRT4 KRT5 KRT71 KRT72 KRTAP10-12 KRTAP10-2 KRTAP10-4 KRTAP10-6 KRTAP3-2 KRTAP3-3 KRTAP4-2 KRTAP4-4 KRTAP4-6 KRTAP9-8 L1CAM LAIR2 LAMA5 LAMB1 LAPTM5 LATS1 LBP LCA5 LCK LCN1 LCNL1 LCOR LDAF1 LDLR LDLRAD4 LEMD3 LENG9 LEPR LFNG LGALS9 LGALS9B LGALS9C LGR6 LHPP LHX6 LHX9 LIF LIFR LILRA1 LILRA3 LILRA5 LILRB4 LILRB5 LIM2 LIN28A LIN7A LINGO3 LIPA LIPG LLGL2 LMBRD1 LMBRD2 LMCD1 LMLN LMO3 LMOD1 LMOD3 LMTK1 LMTK2 LONRF1 LONRF2 LOX LOXL1 LOXL4 LPCAT1 LPIN1 LPIN2 LPIN3 LRAT LRATD2 LRCH2 LRG1 LRP1 LRP10 LRP1B LRP5 LRP6 LRRC17 LRRC19 LRRC32 LRRC36 LRRC4 LRRC41 LRRC70 LRRC75A LRRC8A LRRK2 LRRN1 LSAMP LSMEM1 LSMEM2 LSP1 LSS LTBP1 LTBP2 LTBP4 LTC4S LTK LTN1 LURAP1L LY6H LYL1 LYPD3 LYPD4 LYST LYZL1 LYZL2 LZTFL1 LZTS2 LZTS3 MACF1 MAFB MAFF MAGEB1 MAGED2 MAGED4 MAGED4B MAGI1 MAL2 MAML2 MAMLD1 MAN1A1 MANBA MANSC1 MAP1LC3A MAP1LC3B MAP2 MAP2K5 MAP3K8 MAPK1 MAPK4 MARCHF1 MARCHF11 MARCHF8 MARCKSL1 MARF1 MARK4 MAST1 MAT1A MATK MBD5 MBNL2 MCHR2 MCMDC2 MCPH1 MDFI MDGA2 MED24 MEF2A MEGF11 MEGF9 MEIS3 MEOX2 MEPE MERTK MFGE8 MFNG MFSD6 MFSD6L MGA MGAT3 MGAT4A MGP MIA2 MIB2 MINDY2 MISP MKNK2 MLC1 MLN MLXIP MLYCD MMAB MMD MMEL1 MMP14 MMP17 MMP2 MMP20 MMRN1 MN1 MNMIP1 MOB3A MOCOS MOV10L1 MPDZ MPIG6B MPND MPPED2 MRGPRX3 MROH1 MROH8 MROH9 MS4A14 MS4A2 MS4A6E MS4A8 MSLN MSMO1 MSS51 MTA2 MTUS1 MUC1 MUC15 MUC3A MUC4 MUC5AC MUC5B MUC6 MXD1 MXD4 MXI1 MXRA8 MYBPH MYC MYCL MYCT1 MYL11 MYO18A MYO3B MYO6 MYO7A MYO9B MYOD1 MYOT MYPN MYT1L NAALAD2 NAB1 NAB2 NANOG NBEA NCAM2 NCF4 NCOA3 NDP NDRG1 NDST3 NECAB1 NECTIN2 NEFH NEFM NEIL1 NEURL2 NEURL3 NEUROD2 NEUROD4 NEUROG1 NFAT5 NFIL3 NFKBIA NFKBIZ NGFR NHERF1 NHLRC3 NHSL3 NINL NIPSNAP1 NKAIN1 NKAIN2 NKG7 NKTR NKX3-2 NLGN4Y NLRC4 NLRP1 NLRP10 NLRP13 NLRP14 NLRP2 NLRP7 NNT NOBOX NOL4 NOS3 NOTCH3 NOVA1 NPAS1 NPAS2 NPC1 NPEPL1 NPHS2 NPR3 NPY NPY1R NPY4R NR1D1 NR2F6 NR3C2 NR4A1 NR4A2 NRIP2 NRK NRP1 NRP2 NSG2 NT5C1A NT5DC3 NTF3 NTN3 NTN4 NTRK2 NTSR1 NUCB1 NUMA1 NUMB NUP210 NUP62CL NUPR1 NUTM1 NUTM2A NUTM2B NUTM2D NXF3 NXNL2 OAS1 OAS2 OCLN OGDH OGDHL OLFM4 OLFML2A OLFML3 OLIG3 OOSP2 OPN1LW OPN1MW OPN1MW2 OPN1SW OPTN OR11A1 OR1C1 OR1J2 OR1R1 OR2J1 OR2J3 OR2L2 OR2W1 OR3A1 OR3A2 OR51B5 OR6B1 OR7A17 OR8B2 OR8B3 OR8D2 ORAI3 OSBP OSMR OTOGL OTOR OTUB2 OTUD1 OVGP1 OXGR1 P2RX1 P2RX4 P2RY2 P3H3 P4HA1 P4HA3 PABPC1L PADI4 PAGE2B PAH PAK3 PAQR6 PAQR8 PARD6B PARP10 PARP11 PARP15 PBXIP1 PC PCBP3 PCDHB10 PCDHB15 PCDHGA1 PCDHGA10 PCDHGA2 PCDHGA8 PCDHGC3 PCDHGC4 PCDHGC5 PCED1A PCMTD1 PCSK4 PCSK9 PCYOX1 PCYT2 PDCD4 PDE2A PDE4A PDE4D PDE5A PDE6G PDE6H PDE8B PDIA4 PDK4 PDLIM4 PDP1 PDZD2 PDZD4 PDZD8 PEBP4 PEG3 PELI2 PELP1 PER1 PFKFB4 PGAP6 PGBDF PGGHG PGLYRP1 PGM5 PHF21A PHF8 PHYHIP PIGN PIK3C2A PIK3C2B PIK3CA PIM1 PIP5KL1 PITPNC1 PITPNM2 PIWIL4 PJA2 PKD2L1 PKHD1L1 PLA2G10 PLA2G2E PLA2G7 PLAC8L1 PLAT PLCD1 PLCD3 PLCE1 PLCG2 PLD3 PLD4 PLEKHA1 PLEKHA4 PLEKHA7 PLEKHB1 PLEKHF1 PLEKHG1 PLEKHG3 PLEKHG4 PLEKHH2 PLEKHH3 PLIN4 PLK3 PLLP PLPP3 PLPPR4 PLPPR5 PLSCR4 PLTP PLXNA1 PLXNA3 PLXNA4 PLXNC1 PLXND1 PMEL PML PNLDC1 PNLIP PNLIPRP2 PNLIPRP3 PNPLA3 PNPLA6 PNRC1 PODN PODXL2 POFUT2 POFUT4 POLD4 POLK POLM POLN POMC PON3 POPDC2 POR POU2F3 POU6F1 POU6F2 PPARA PPARGC1A PPBP PPFIA2 PPFIA4 PPFIBP1 PPL PPM1E PPM1H PPM1L PPP1R10 PPP1R17 PPP1R1A PPP1R36 PPP1R3B PPP1R3C PPP1R3D PPP1R9A PPP2R5A PPP3R2 PRAG1 PRAMEF1 PRAMEF10 PRAMEF13 PRAMEF14 PRAMEF17 PRAMEF2 PRDM11 PREX2 PRG3 PRH2 PRICKLE2 PRKCG PRKG2 PRKN PROS1 PROX1 PROX2 PRPF40B PRR15L PRR35 PRRG2 PRSS53 PRSS8 PSAP PSORS1C1 PSPN PTAFR PTGDS PTGES PTGS2 PTH PTH2 PTK2B PTPN14 PTPN7 PTPRA PTPRE PTPRH PTPRJ PTPRM PTPRN2 PTPRT PTPRU PUS10 PXDC1 PXN PXYLP1 PYGB PYGM PYROXD2 QPRT R3HDML RAB11FIP1 RAB26 RAB37 RAB3C RAB3D RAB40A RAB4B RAB5B RAB6A RADX RALGAPA2 RALGDS RALGPS2 RAPGEF2 RAPGEF3 RAPGEF4 RARG RARRES2 RASA1 RASA2 RASA3 RASA4B RASD1 RASGEF1A RASGEF1C RASGRP1 RASIP1 RASL10A RASSF5 RASSF6 RASSF8 RB1 RBCK1 RBL2 RBM43 RBM46 RBM47 RBMY1D RBMY1F RBP1 RCAN1 RCSD1 RCVRN RDH5 RECK REDIC1 REEP3 REM1 REN REPS2 RERG RERGL RESF1 REST RFTN2 RFX2 RFX3 RGCC RGL2 RGPD1 RGPD2 RGPD3 RGPD4 RGPD8 RGS13 RGS16 RGS18 RGS22 RGS7BP RGS8 RHBDF2 RHOB RHOBTB1 RHOQ RHOT1 RICTOR RIIAD1 RIPOR3 RIPPLY2 RNASE2 RNASE4 RNASEL RNF121 RNF144A RNF157 RNF183 RNF186 RNF19B RNF213 RNF214 RNF38 RNF43 RNF44 ROBO4 ROR2 RORA RORB RORC RP1 RP1L1 RPE65 RPH3AL RPS6KA2 RPS6KA6 RRAD RRBP1 RSPH4A RSPH9 RSPO1 RSPO2 RSPO3 RSPO4 RTBDN RTN2 RTP1 RUBCNL RUFY2 RUNDC3B RUNX2 RXFP3 RXRB RYR2 S100A5 S100Z SACK1B SAG SALL4 SAMD8 SASH1 SAT1 SATB1 SBF2 SC5D SCAMP1 SCARA5 SCD SCG3 SCGB1D1 SCGB2A2 SCGB3A1 SCIMP SCIN SCN1B SCN3A SCN3B SCN4A SCN9A SCNN1D SCP2D1 SCRG1 SDC3 SDCCAG8 SDF2L1 SDR16C5 SEC14L3 SEC14L4 SEC16B SEC24C SEC24D SEC61A1 SEL1L SEL1L3 SELENBP1 SELPLG SEMA3B SEMA4B SEMA4D SEPTIN1 SEPTIN4 SERINC2 SERPINA1 SERPINA3 SERPINB1 SERPINB10 SERPINB5 SERPINB9 SERPIND1 SERPINF1 SERPING1 SESN2 SESN3 SETX SFRP1 SFTPD SGCD SH2B3 SH2D3A SH2D3C SH2D6 SH3BP1 SH3PXD2A SH3PXD2B SH3TC2 SHANK1 SHC3 SHC4 SHH SHISA4 SHISAL1 SHOC1 SHOC2 SHROOM3 SHROOM4 SIGIRR SIGLEC16 SIGLEC5 SIGLEC8 SIN3B SIRT5 SIRT7 SIX6 SKAP2 SLA2 SLC10A7 SLC12A3 SLC12A7 SLC13A4 SLC16A4 SLC16A6 SLC17A1 SLC17A2 SLC17A3 SLC17A5 SLC17A7 SLC1A1 SLC1A4 SLC22A15 SLC22A16 SLC22A2 SLC25A1 SLC25A18 SLC25A23 SLC25A30 SLC25A31 SLC25A41 SLC26A3 SLC26A7 SLC27A1 SLC27A6 SLC29A3 SLC2A10 SLC2A11 SLC2A12 SLC2A13 SLC2A14 SLC2A3 SLC2A4 SLC30A2 SLC33A1 SLC34A2 SLC35E2B SLC37A1 SLC37A2 SLC38A2 SLC38A4 SLC39A12 SLC39A2 SLC44A5 SLC45A1 SLC46A2 SLC46A3 SLC4A8 SLC52A1 SLC5A1 SLC5A10 SLC5A3 SLC5A4 SLC67A1 SLC6A12 SLC6A16 SLC6A4 SLC6A6 SLC6A9 SLC7A13 SLC7A9 SLC9A7 SLCO1B1 SLCO4A1 SLCO4C1 SLFN5 SLITRK1 SLPI SLX4IP SMAD3 SMG1 SMG7 SMIM14 SMIM43 SMOC2 SMPDL3A SMTNL1 SMTNL2 SMYD1 SNAI1 SNAP91 SNCB SNCG SNED1 SNTB1 SNTN SNX29 SNX32 SNX9 SOAT2 SOBP SORBS2 SORCS3 SOS2 SOST SOSTDC1 SOX1 SOX13 SOX18 SOX4 SOX5 SOX9 SP1 SP4 SPACA3 SPAG9 SPATA18 SPATA20 SPATA3 SPATA31H1 SPATA6 SPATA6L SPATA9 SPDEF SPDYA SPEM2 SPIC SPINK5 SPINK7 SPIRE1 SPMAP1 SPMIP2 SPMIP4 SPMIP6 SPNS2 SPO11 SPP1 SPPL2C SPRED1 SPRR2G SPRR3 SPRY4 SPSB1 SPTB SPTBN2 SPTBN5 SQLE SQSTM1 SREBF1 SREBF2 SRGAP1 SRGAP2C SRL SRPK3 SRRM3 SRSF12 SSPN ST14 ST3GAL5 ST6GAL1 ST6GALNAC1 ST8SIA4 STARD5 STARD6 STAT2 STAT6 STOX1 STX19 STX1A SULT1C2 SULT2A1 SUSD3 SVIL SWT1 SYCP2L SYN1 SYNE3 SYNGR3 SYNPO2 SYNPR SYP SYT1 SYT12 SYT14 SYT17 SYT5 SYTL1 SYVN1 TAAR2 TAC4 TACC2 TACR2 TACR3 TACSTD2 TAF1 TAF8 TAMALIN TANC2 TAPT1 TBATA TBC1D17 TBC1D22B TBC1D28 TBC1D8 TBC1D8B TBCK TBKBP1 TBL1X TBX15 TBX19 TBX22 TBX5 TBXAS1 TCEA3 TCEAL7 TCIM TCP11L2 TDRD5 TEAD2 TECPR1 TECTB TEKT1 TEKT3 TEKT4 TENM4 TENT5C TERT TESPA1 TET2 TEX101 TEX13B TEX36 TEX38 TEX55 TF TFAP2B TFAP4 TFE3 TFF2 TFPI TGFB2 TGFBR2 TGIF2LX TGIF2LY THAP3 THBD THBS3 THEMIS2 THSD4 TIAM1 TIGD3 TIMP3 TJP3 TK2 TKTL1 TLE4 TLL1 TLNRD1 TLR1 TLR2 TLR4 TLX3 TM7SF2 TMC6 TMC8 TMCC2 TMCC3 TMEFF2 TMEM120A TMEM130 TMEM132C TMEM135 TMEM140 TMEM154 TMEM163 TMEM170B TMEM178A TMEM181 TMEM190 TMEM198 TMEM217 TMEM239 TMEM25 TMEM41B TMEM45B TMEM53 TMEM63B TMEM86B TMEM87B TMEM8B TMEM94 TMOD2 TMOD4 TMPRSS11D TMPRSS12 TMPRSS13 TMTC2 TNC TNFAIP2 TNFRSF10D TNFRSF9 TNFSF9 TNIK TNKS2 TNNC1 TNNI1 TNNT2 TNS1 TNS2 TNS4 TOGARAM2 TOR1AIP2 TOX2 TP53AIP1 TP53INP1 TPCN1 TPD52L1 TPO TPPP3 TRAFD1 TRANK1 TRARG1 TRDN TREH TRERF1 TRIB1 TRIB3 TRIM16 TRIM2 TRIM22 TRIM29 TRIM3 TRIM40 TRIM50 TRIM63 TRIM69 TRIM73 TRIM74 TRIM8 TRIM9 TRPC1 TRPC5OS TRPM4 TRPM8 TRPV4 TRRAP TSC1 TSC22D3 TSHR TSLP TSNARE1 TSPAN15 TSPAN5 TSPOAP1 TSPYL2 TSTD1 TSTD2 TTC21A TTC23L TTC29 TTC3 TTC39B TTC6 TTLL1 TTLL13 TTLL5 TTYH2 TUBA8 TUBGCP6 TULP3 TULP4 TUT7 TVP23A TVP23C UBD UBE2F UBE2O UBE4B UBN1 UBR2 UBXN7 UCMA UGCG UGDH UGGT1 UGT2B17 UGT2B4 UHMK1 UHRF2 ULK1 ULK2 UNC13D UNC5C UNC5CL UNC93B1 URB1 USF2 USH1C USH2A USO1 USP29 USP44 UST UTS2 UVSSA VAMP5 VANGL2 VASH1 VASN VAT1 VAT1L VEGFA VEGFD VILL VIP VLDLR VMO1 VN1R1 VNN2 VPREB3 VPS13B VPS16 VPS26C VPS39 VPS8 VPS9D1 VSTM2L VTCN1 VTN VWA7 WASHC4 WBP1 WBP1L WBP2 WBP2NL WDFY4 WDR17 WDR19 WDR59 WDR86 WFDC11 WFDC3 WFIKKN1 WHRN WIF1 WNT10B WNT3 WNT7B WNT9A WWTR1 XAF1 XIRP1 XIRP2 XKR4 XKR6 XKRX XRN1 XRRA1 YBX2 YPEL2 YPEL3 YPEL5 ZBED2 ZBTB1 ZBTB10 ZBTB20 ZBTB32 ZBTB7B ZBTB7C ZC3H11A ZC3H11B ZC3H12A ZCCHC13 ZCCHC24 ZCWPW2 ZDHHC11 ZDHHC14 ZDHHC15 ZDHHC19 ZDHHC20 ZEB1 ZER1 ZFAND3 ZFP2 ZFP28 ZFP3 ZFP41 ZFP57 ZFP69 ZFYVE1 ZFYVE28 ZG16B ZKSCAN2 ZKSCAN8 ZMAT1 ZMIZ1 ZNF135 ZNF148 ZNF157 ZNF175 ZNF221 ZNF251 ZNF280D ZNF292 ZNF334 ZNF341 ZNF37A ZNF442 ZNF451 ZNF460 ZNF461 ZNF467 ZNF474 ZNF503 ZNF518A ZNF558 ZNF563 ZNF568 ZNF572 ZNF579 ZNF597 ZNF598 ZNF605 ZNF609 ZNF641 ZNF654 ZNF660 ZNF678 ZNF711 ZNF747 ZNF76 ZNF771 ZNF800 ZNF804B ZNF821 ZNF827 ZNF829 ZNF83 ZNF843 ZNF862 ZPBP ZPBP2 ZPLD1 ZSCAN23

Column: 12891_2015_652_MOESM6_ESM.xls-miR-335_WNT_targets_for_335-Unnamed_3
Genes (26): AXIN1 CCND2 CTNNBIP1 DAAM1 DKK2 DKK4 FZD1 FZD10 FZD8 LRP5 LRP6 MYC NFAT5 PPP2R5A PPP3R2 PRICKLE2 PRKCG SFRP1 SMAD3 TBL1X VANGL2 WIF1 WNT10B WNT3 WNT7B WNT9A
